Paper: PMC12457438
Gene lists read by software from the paper's tables and supplementary files (Rummagene). Names were converted to human gene symbols, whatever the organism studied; row order is not kept.

Column: Datasheet1.pdf-18-Unnamed_0
Genes (7): RPS23 RPS24 RPS25 RPS26 RPS27 RPS28 RPS29

Column: Datasheet1.pdf-19-Unnamed_0
Genes (7): RPS15 RPS16 RPS17 RPS18 RPS19 RPS20 RPS21
